Paper: PMC8807392 (part 2 of 2)
Gene lists read by software from the paper's tables and supplementary files (Rummagene). Names were converted to human gene symbols, whatever the organism studied; row order is not kept.

Column: 41375_2021_1393_MOESM2_ESM.xlsx-data_integration-Gene
Caption: Supplementary data
Genes (2266): A4GALT, AAAS, AASDH, AASDHPPT, AATF, ABCA5, ABCA7, ABCB10, ABCD1, ABCE1, ABHD14A, ABHD2, ABL2, ABRAXAS1, ACAA1, ACAD8, ACADM, ACAP1, ACAT1, ACAT2, ACBD3, ACE, ACER2, ACO2, ACOT13, ACOT2, ACOT7, ACSF2, ACSM1, ACTL10, ACTN4, ACTR10, ACTR1A, ACVR2B, ACVRL1, ADA2, ADAM9, ADAMTS17, ADAMTS7, ADAP2, ADCY3, ADGRA3, ADGRG5, ADHFE1, ADRA2C, ADSL, ADTRP, AFDN, AGK, AGPAT4, AGRN, AGTRAP, AHCTF1, AHCY, AHNAK, AHNAK2, AHSA1, AIF1, AIG1, AIMP1, AK2, AK9, AKAP9, AKR1A1, AKR1B1, AKR7A2, ALDH18A1, ALDH1A3, ALDH1L1, ALDH1L2, ALDH5A1, ALDH6A1, ALDH8A1, ALDH9A1, ALDOA, ALG10, ALG11, ALG3, ALKBH8, ALOX12B, ALOX5AP, ALX4, AMDHD2, AMH, AMIGO1, AMMECR1, ANAPC15, ANG, ANGPTL4, ANKAR, ANKRA2, ANKRD12, ANKRD17, ANKRD18B, ANKRD26, ANKRD28, ANKRD36, ANKRD36B, ANKRD36C, ANKRD44, ANKZF1, ANPEP, ANXA1, ANXA4, ANXA5, ANXA6, AOC2, AOPEP, AP1S3, AP2A1, AP3B1, APH1B, APLF, APOBEC3A, APOBR, APOC1, APOO, APPL2, ARFGEF1, ARGLU1, ARHGAP1, ARHGAP10, ARHGAP22, ARHGAP33, ARHGAP4, ARHGDIA, ARID4A, ARID4B, ARL4C, ARL5A, ARL6, ARL6IP5, ARMC6, ARMC9, ARMCX3, ARMCX6, ARPC1A, ARPC5, ARSF, ARTN, ASB12, ASGR1, ASH2L, ASIC3, ASNS, ASPH, ASS1, ATF7, ATG2A, ATG4D, ATM, ATP1B3, ATP2A1, ATP5F1A, ATP5F1C, ATP5MK, ATP5PO, ATP6V0C, ATP6V0E1, ATP6V1B2, ATP6V1C1, ATP6V1H, ATRAID, ATRX, ATXN10, ATXN1L, ATXN2L, AVPI1, AXDND1, AZU1, B2M, B3GNT2, B3GNT7, BANF1, BAZ1A, BAZ1B, BAZ2A, BAZ2B, BBLN, BBOF1, BCAP31, BCAR1, BCAS2, BCAS3, BCAT1, BCCIP, BCL11A, BCL2L11, BCL3, BCL9, BCS1L, BDH2, BEND6, BEND7, BEX1, BICRA, BIK, BIN2, BIVM, BLVRA, BMI1, BMS1, BOD1L1, BRD10, BRF2, BRI3, BRI3BP, BRIP1, BRIX1, BRWD3, BSG, BST1, BTF3, BTN2A1, BTN2A2, BZW2, C11orf21, C11orf98, C12orf57, C15orf62, C19orf38, C19orf53, C1QL3, C1orf162, C1orf35, C1orf54, C21orf58, C2CD2, C2orf69, C5orf63, C8orf82, C9orf152, CA11, CA2, CAB39, CACNA2D3, CACUL1, CACYBP, CADM1, CADM4, CAGE1, CALCOCO1, CALU, CAMK2B, CAMKK1, CAND1, CANT1, CAPG, CAPN12, CAPN15, CAPN2, CAPRIN1, CAPS, CAPZA1, CAPZB, CARD19, CARD9, CARM1, CARMIL1, CAST, CAT, CATSPERD, CATSPERG, CBR1, CBS, CBX2, CBX4, CBY3, CC2D2A, CCAR1, CCDC112, CCDC122, CCDC138, CCDC150, CCDC157, CCDC170, CCDC182, CCDC191, CCDC22, CCDC25, CCDC34, CCDC43, CCDC50, CCDC59, CCDC71L, CCDC81, CCDC85B, CCDC88A, CCDC88B, CCDC91, CCDC93, CCDC97, CCHCR1, CCL23, CCNA1, CCNB1, CCNG1, CCNG2, CCR10, CCR6, CCT2, CCT5, CCT8, CD101, CD244, CD2AP, CD300C, CD37, CD40, CD48, CD59, CD70, CD74, CD81, CD84, CDA, CDC27, CDC37, CDC40, CDC42EP2, CDC42EP4, CDCA4, CDCA7L, CDHR1, CDHR4, CDK11B, CDK15, CDK2, CDK2AP1, CDK6, CDKN2AIP, CDKN3, CDYL, CEBPA, CEBPZ, CELA1, CELF1, CELF6, CELSR1, CELSR2, CELSR3, CEMIP, CENPA, CENPF, CENPS, CEP104, CEP164, CEP290, CEP70, CEP83, CEP85L, CERT1, CES1, CES2, CETN3, CFAP184, CFAP36, CFAP44, CFAP58, CFAP65, CFAP68, CFD, CFDP1, CFL1, CHAC2, CHADL, CHAF1B, CHAMP1, CHCHD1, CHD4, CHD5, CHD7, CHGB, CHI3L1, CHMP1B, CHMP3, CHN1, CHORDC1, CHRAC1, CHRNA6, CHST14, CHST2, CHUK, CIAO2B, CIB3, CIITA, CIP2A, CKB, CLCN3, CLDN5, CLEC12A, CLEC18A, CLGN, CLIC1, CLIP1, CLIP3, CLMN, CLN3, CLP1, CLPB, CLPTM1, CLSPN, CLTA, CLU, CLUH, CMC1, CNBD2, CNDP2, CNGA1, CNOT12, CNOT2, COG1, COL14A1, COL2A1, COL4A3, COL5A1, COL8A2, COLGALT1, COLGALT2, COMMD2, COPG1, COPS6, COPS8, COPZ1, COQ5, CORO1A, CORO1C, COX10, COX16, COX5A, COX5B, COX6A1, COX6B1, COX7A2, COX7A2L, COX7C, COX8A, COXFA4, CPLANE1, CPM, CPNE2, CPNE5, CPNE9, CPQ, CRAMP1, CRAT, CRK, CRPPA, CRTC2, CRYZ, CS, CSDE1, CSE1L, CSF1R, CSNK2A1, CSNK2A3, CSPP1, CST3, CST7, CSTA, CSTB, CSTF1, CTCF, CTDSP2, CTDSPL2, CTH, CTNNA1, CTSA, CTSC, CTSG, CTSH, CTSZ, CUL5, CWC27, CWF19L2, CYB5R3, CYB5R5, CYBB, CYBC1, CYBRD1, CYP1B1, CYP2S1, CYP51A1, CZIB, DAD1, DAG1, DAP3, DAPK2, DARS1, DBN1, DBNDD2, DCAF7, DCANP1, DCBLD2, DCK, DCTN3, DDA1, DDI2, DDX1, DDX10, DDX18, DDX21, DDX27, DDX41, DDX50, DDX52, DDX54, DDX55, DDX60L, DEF6, DEK, DENND1C, DENND5B, DEPP1, DERA, DFFA, DHCR7, DHRS7, DHRS9, DHX29, DHX35, DHX36, DHX37, DHX9, DIAPH2, DIO2, DKC1, DLG2, DLGAP3, DLK2, DLX2, DMAC2, DNAAF19, DNAH14, DNAJB9, DNAJC1, DNAJC2, DNAJC3, DNMBP, DNMT1, DNTTIP2, DOCK2, DOP1A, DPAGT1, DPF1, DPH5, DPM1, DPP3, DPY30, DPYS, DPYSL2, DRG1, DSE, DST, DTX4, DUS4L, DUSP12, DUSP7, DVL2, DYNC1H1, DYNC1I2, DYNC2H1, DYNC2I1, DYNLRB1, DYRK1B, DYRK2, DYSF, DZIP1L, E2F4, EAF1, EARS2, EBAG9, EBF3, ECH1, ECHDC1, ECHS1, ECM1, ECSIT, EDA2R, EDC3, EEA1, EEF1A2, EEF1B2, EEF1E1, EEF2, EEF2K, EFCAB12, EFCAB9, EFHD2, EFNA3, EFR3A, EIF1AX, EIF1B, EIF2A, EIF2B2, EIF2B4, EIF2S1, EIF2S2, EIF3C, EIF3D, EIF3F, EIF3H, EIF3L, EIF4A1, EIF4B, EIF4G1, EIF4H, EIF5B, EIF6, ELANE, ELF3, ELF4, ELN, ELOB, ELOVL1, ELOVL5, ELP1, EMC10, EMC2, EMC4, EMC7, EMD, EML6, EMX1, ENDOU, ENDOV, ENO1, ENO2, ENOPH1, ENPP3, EPAS1, EPB41L3, EPHA1, EPHB6, EPHX2, EPRS1, EPS8L2, EPX, ERBB4, ERCC4, ERG28, ERICH1, ERICH4, ERLIN1, ERP29, ERP44, ERVFRD-1, ESF1, ESPL1, ESPNL, ESYT1, ETAA1, ETFB, ETFDH, ETHE1, ETS2, ETV4, EVI2A, EVI2B, EVI5, EVI5L, EXOG, EXOSC1, EXOSC7, EXT2, F11R, F8A1, FABP5, FADS2, FAHD1, FAM111B, FAM133B, FAM161A, FAM174B, FAM194C, FAM20B, FAM20C, FAM222B, FAM50B, FAM53C, FAM86B1, FAM90A1, FANCB, FANCI, FANK1, FAR1, FASN, FBL, FBN2, FBN3, FBP1, FBRS, FBXL20, FBXL6, FBXO33, FBXO4, FBXW7, FCER1G, FCER2, FCGR2B, FDFT1, FGD6, FGF17, FGF8, FIBP, FITM2, FKBP2, FKBP3, FKBP9, FKRP, FLG, FLNA, FLNB, FLNC, FLRT1, FLYWCH1, FMNL2, FOXC1, FOXO3, FOXO3B, FOXO4, FRA10AC1, FRMD4B, FRMD8, FSAF1, FSIP1, FSTL3, FTH1, FTL, FTSJ3, FXYD1, FYB1, FYRD1, FZD1, FZD8, G6PC3, G6PD, GAA, GAB3, GABPB2, GADD45A, GADD45G, GALC, GALE, GALNT14, GALR3, GANAB, GAPDH, GAPDHS, GAREM1, GART, GAS2, GAS2L1, GATAD2A, GATAD2B, GBE1, GCA, GCAT, GCLM, GCN1, GDAP1, GDI2, GDPD4, GEMIN2, GEMIN7, GFM2, GFOD1, GFPT1, GFUS, GGA3, GGT1, GIN1, GK, GKAP1, GLA, GLB1, GLB1L, GLB1L2, GLO1, GLOD4, GLRX, GLRX3, GLUL, GMFG, GMIP, GMNN, GMPPB, GNA15, GNB1, GNG5, GNL2, GOLGA4, GOLGA8A, GOLGA8M, GOLPH3, GOPC, GOT1, GP1BA, GPATCH11, GPATCH2, GPATCH2L, GPATCH4, GPATCH8, GPC2, GPN1, GPNMB, GPR137B, GPR183, GPR35, GPR68, GPR84, GPRASP1, GPRC5D, GPRIN1, GPX7, GRB2, GRIK1, GRK4, GRN, GRPEL1, GSDME, GSS, GSTK1, GSTM4, GSTP1, GTF2F1, GTPBP2, GTPBP4, GUCA1B, GUCY2D, GVQW3, GXYLT1, H1-10, H1-2, H2AC21, H3C1, HADHB, HAS1, HAUS6, HAX1, HBP1, HBQ1, HBS1L, HCAR2, HCFC1, HDAC11, HDAC6, HEATR4, HECTD4, HELZ, HEXB, HHEX, HHIPL2, HIF1A, HIGD2A, HINT2, HIP1, HIP1R, HIPK2, HK1, HK3, HKDC1, HLA-A, HLA-B, HLF, HLTF, HM13, HMBS, HMGA1, HMGCR, HMGCS1, HMGN5, HMGXB4, HMX2, HMX3, HNRNPA0, HNRNPA1, HNRNPUL1, HOMER3, HOXA13, HOXA2, HP, HPF1, HPS3, HRH1, HRH4, HS3ST1, HSBP1, HSD17B10, HSD17B4, HSP90AA1, HSP90B1, HSPA1A, HSPA4, HSPA4L, HSPA5, HSPB6, HSPD1, HSPE1, HSPG2, HSPH1, HTR1F, HTT, HUWE1, IARS1, ICE1, ID3, IDH1, IDH3B, IDNK, IDS, IDUA, IER5, IFI30, IFITM2, IFNLR1, IFRD2, IFT27, IFT88, IGHMBP2, IGLL1, IGSF9B, IKBIP, IL10RA, IL17D, IL18, IL2RA, IL2RG, IL31RA, IL32, ILDR2, ILK, IMPA2, IMPACT, IMPDH2, INAVA, INF2, INHBE, INPP5D, INPP5J, INSR, INTS13, INTS15, INTS3, INTS4, INTS5, IPO4, IPO5, IPO7, IPPK, IQGAP1, IQGAP2, IRF5, IRX3, ISCU, ISG15, ISL2, ISY1, ITGAX, ITGB1, ITGB7, ITM2B, ITPR3, ITSN2, IWS1, JCAD, JMJD1C, JMJD6, JPH2, JUP, KATNAL2, KCNC4, KCND1, KCNH4, KCNJ14, KCNK7, KCNMB3, KCTD3, KDM5A, KDM7A, KGD4, KIAA0040, KIF16B, KIF22, KIF5B, KIF6, KIFAP3, KIN, KLC1, KLF4, KLF6, KLHDC2, KLHL18, KLHL21, KLHL22, KLHL26, KLHL31, KLHL35, KLK14, KNL1, KNOP1, KPNA2, KPNA4, KPNA5, KRCC1, KTN1, KYNU, L3HYPDH, L3MBTL1, LAIR1, LAMP5, LAMTOR1, LARGE1, LARP1, LARP7, LAT, LCA5, LDHA, LDHB, LDHD, LDLRAD3, LEMD2, LENG9, LEO1, LGALS1, LGALS3, LGALS4, LHCGR, LIF, LILRA1, LILRB1, LINGO1, LINGO3, LLPH, LMBRD1, LMF1, LMF2, LMNA, LMNB2, LNPEP, LOC102724023, LONP1, LONRF3, LPIN3, LPL, LPO, LRBA, LRCH4, LRFN1, LRFN3, LRP3, LRPPRC, LRRC19, LRRC45, LRRC59, LRRC70, LRRCC1, LRRIQ3, LRRN4, LRWD1, LSP1, LTA4H, LTV1, LUC7L3, LUZP1, LY6K, LY9, LYAR, LYPD4, LYPLAL1, LYST, LYZ, LZTFL1, LZTS1, M6PR, MAB21L3, MACC1, MACF1, MACROD2, MAD1L1, MAGED2, MAML1, MAML3, MAMSTR, MAP2K1, MAP3K20, MAPK3, MAPKAPK3, MAST3, MAT2A, MATCAP1, MATR3, MBLAC1, MBNL2, MBNL3, MBOAT7, MCCC2, MCM3, MCM5, MCMBP, MCTS1, MDGA1, MDH2, MDN1, ME3, MEAK7, MECR, MED1, MED12, MED19, MEIOB, METTL13, METTL16, METTL22, METTL23, METTL25, METTL9, MFAP1, MFSD6, MFSD6L, MGAT2, MGAT4B, MGST3, MIA2, MICAL1, MICAL2, MICAL3, MID1IP1, MIEF1, MIEN1, MISP3, MLH3, MMAB, MMD, MMP21, MMP24, MMUT, MNDA, MNS1, MOK, MORF4L1, MOSPD3, MOV10, MPHOSPH10, MPI, MPO, MPP1, MPP2, MPPED1, MPV17, MPV17L2, MPZL1, MRPL1, MRPL19, MRPL34, MRPL36, MRPL41, MRPL48, MRPL53, MRPL9, MRPS23, MRPS27, MRPS5, MRRF, MS4A3, MS4A4A, MS4A6A, MSANTD3, MSRB3, MT-CO1, MT-CO2, MT1F, MT2A, MTCH2, MTF1, MTHFD1, MTHFD1L, MTHFD2, MTHFS, MTMR2, MTPAP, MTREX, MTRR, MVD, MVP, MX2, MYC, MYCBP2, MYCL, MYDGF, MYH15, MYH3, MYH7B, MYH9, MYL12A, MYL6, MYL9, MYO10, MYO18A, MYO1B, MYO1C, MYO1F, MYO1G, MYO6, MYO9B, MYPOP, NAA15, NAA16, NAGPA, NAGS, NAMPT, NANOS1, NAP1L1, NAP1L4, NAPA, NARS1, NAV3, NAXD, NBDY, NBEAL1, NBPF10, NBPF11, NBPF26, NCAM1, NCAN, NCAPD2, NCAPH2, NCDN, NCLN, NCOR1, NCR3LG1, NCS1, NDN, NDUFA12, NDUFA5, NDUFA7, NDUFA8, NDUFAF5, NDUFB1, NDUFB4, NDUFB7, NDUFS7, NDUFV2, NEDD4, NEFH, NEIL3, NEK10, NEK7, NELFE, NEO1, NES, NET1, NFIX, NFKBIB, NHEJ1, NHERF1, NHLRC2, NHLRC4, NHSL1, NIBAN1, NIP7, NIPAL3, NKAP, NKG7, NME1, NME4, NMI, NMRK1, NMT1, NOA1, NOB1, NOL6, NONO, NOP10, NOX5, NOXRED1, NPC1L1, NPM1, NPM2, NPR1, NPR3, NR1H2, NR1I2, NR2E3, NR6A1, NRARP, NRG1, NRG2, NRIP3, NRROS, NRXN2, NSF, NSRP1, NSUN4, NSUN5, NT5C2, NT5DC1, NT5DC2, NTHL1, NTNG1, NTPCR, NUBP1, NUDC, NUDT5, NUP153, NUP155, NUP210, NUP42, NUP50, NUP93, NUTM2G, NVL, OAT, OAZ3, OBSCN, ODC1, OFD1, OR10A4, ORAI3, ORC3, OSBP2, OSCP1, OST4, OTUD4, OXA1L, OXSR1, P4HB, PA2G4, PABPC4, PACRGL, PACSIN3, PAK1IP1, PAK3, PAK4, PANO1, PAOX, PAQR5, PAQR6, PARK7, PARP1, PARS2, PARVG, PAXX, PBDC1, PCBD1, PCED1B, PCGF5, PCGF6, PCK2, PCNA, PCYT1A, PDCD6IP, PDE7B, PDF, PDIA4, PDIA6, PDK2, PDLIM1, PDLIM5, PDP2, PDS5A, PDXP, PDZD11, PDZRN3, PEBP1, PECAM1, PEPD, PEX10, PEX19, PEX3, PEX39, PFAS, PFDN1, PFDN4, PFDN5, PFKM, PFN1, PGAM1, PGGHG, PGK1, PGLS, PGM1, PGM2, PGPEP1, PHACTR2, PHB1, PHB2, PHF14, PHF20L1, PHF23, PHF3, PHGDH, PHIP, PHKA1, PHYKPL, PI4KA, PIGO, PIGP, PIK3CA, PIK3R5, PIN1, PITPNB, PITPNC1, PJVK, PKD1, PKD1L2, PKHD1L1, PKM, PLB1, PLCE1, PLCG2, PLD2, PLD4, PLEC, PLEK, PLEKHA4, PLEKHG6, PLEKHO2, PLIN3, PLP2, PLPPR3, PLXNC1, PLXND1, PM20D2, PMP22, PNISR, PNMA3, PNO1, PNOC, PNPLA6, POC1B, PODNL1, POFUT4, POGLUT2, POGLUT3, POLD1, POLD2, POLDIP3, POLE3, POLG, POLG2, POLR1A, POLR1D, POLR1E, POLR2A, POLR2G, POLR2J, PON2, POP1, POR, POU3F2, PPA1, PPA2, PPAN, PPARA, PPARG, PPDPF, PPFIA4, PPFIBP1, PPIB, PPIG, PPIL4, PPME1, PPP1R12A, PPP1R12B, PPP1R16B, PPP1R2B, PPP1R7, PPP1R9B, PPP2CB, PPP2R1B, PPP2R2D, PPP4R2, PPP5C, PPP6R3, PRAF2, PRDM12, PRDX3, PREB, PREP, PRG2, PRICKLE4, PRKAR1A, PRKCSH, PRKX, PRMT2, PRMT2IP, PRMT5, PROCA1, PROM1, PRPF38A, PRPF40A, PRR5L, PRRC2A, PRRT3, PRRT4, PRTN3, PRX, PRXL2A, PSAP, PSAT1, PSD3, PSENEN, PSMA7, PSMC3, PSMD11, PSMD3, PSMD7, PSMF1, PSPH, PTCRA, PTDSS1, PTEN, PTER, PTGIS, PTH1R, PTPN1, PTPN11, PTPN14, PTPN22, PTPN23, PTPRD, PTPRF, PTRHD1, PUF60, PUS1, PUS7, PUS7L, PVR, PXK, PYCARD, PYCR1, PYCR2, PYGL, QPRT, QSOX1, R3HCC1L, RAB11FIP2, RAB13, RAB18, RAB27A, RAB37, RAB3A, RAB40C, RAB4A, RAB5C, RAB6B, RABL6, RAC2, RACGAP1, RAD23B, RAD50, RAD51AP1, RAD54L2, RAE1, RAET1E, RAI1, RALA, RALB, RALBP1, RALGAPA1, RALGPS1, RALYL, RANBP1, RANBP6, RAPGEF3, RAPH1, RARS1, RASA4B, RASSF4, RAVER1, RB1CC1, RBBP8, RBFOX2, RBL2, RBM25, RBM26, RBM39, RBMX, RCE1, RCN2, RCOR2, RDX, REC8, RECQL, REEP5, REEP6, RELL2, RELT, REPIN1, RER1, RET, REV3L, REXO2, RFC3, RFC5, RFXAP, RGL3, RGS16, RHBDF2, RHEB, RHOBTB1, RHOC, RHOG, RIC8A, RIDA, RIGI, RIMS2, RIN1, RIN3, RIOK1, RIOX2, RIPK1, RIPOR2, RMC1, RNASE2, RNASE3, RNASE6, RNASEH1, RNASEH2A, RNF123, RNF125, RNF144A, RNF151, RNF208, RNF215, RNF216, RNF26, RNF4, RNF40, RNGTT, RNH1, RNMT, RO60, ROCK1, RP1L1, RPAP1, RPAP3, RPF2, RPL10, RPL10A, RPL11, RPL12, RPL13, RPL15, RPL18, RPL18A, RPL19, RPL23A, RPL27, RPL27A, RPL28, RPL29, RPL3, RPL30, RPL31, RPL32, RPL35, RPL35A, RPL36, RPL37, RPL37A, RPL38, RPL39, RPL4, RPL41, RPL6, RPL7A, RPL7L1, RPL8, RPLP0, RPLP1, RPLP2, RPP40, RPS11, RPS12, RPS13, RPS14, RPS15, RPS15A, RPS16, RPS19, RPS2, RPS20, RPS21, RPS23, RPS25, RPS27, RPS27L, RPS28, RPS29, RPS3, RPS4Y1, RPS5, RPS6, RPS6KA3, RPS7, RPUSD1, RRAGA, RRAS, RRH, RRP1B, RRP7A, RRP8, RSF1, RSL1D1, RSRC1, RTCB, RTF1, RTL8A, RTL8B, RTL8C, RTN4RL2, RUBCNL, RUFY3, RUNX1, RXFP1, S100A11, S100A4, S100A6, S100A8, S100A9, S1PR5, SACK1D, SACK1G, SAMM50, SAMSN1, SAP130, SARNP, SART1, SART3, SASH1, SATB1, SBNO1, SCAF8, SCAPER, SCARA5, SCNM1, SCRG1, SCRIB, SCUBE3, SDE2, SDF2L1, SDHA, SDR39U1, SEC16A, SEC22B, SEC31A, SEC61B, SEC62, SELENOF, SELENOK, SEMA6C, SENP3, SENP6, SEPHS1, SEPTIN11, SEPTIN9, SERF2, SERPINB1, SERPINB10, SERPINB8, SERPINB9, SERPINE3, SERPINH1, SETD1A, SETD3, SETD7, SETMAR, SETSIP, SF3A2, SF3A3, SF3B4, SGK1, SGK3, SH2D4A, SH3BGRL3, SH3TC2, SHC1, SHF, SHH, SHISAL2A, SHKBP1, SHOC2, SHOX2, SHPK, SIDT2, SIGLEC9, SIK3, SIL1, SIRAL1, SIRPD, SIRT2, SKIC3, SKOR1, SLAMF8, SLAMF9, SLC12A3, SLC12A7, SLC16A1, SLC16A6, SLC18A2, SLC1A5, SLC22A1, SLC25A1, SLC25A12, SLC25A13, SLC25A24, SLC25A35, SLC25A36, SLC25A4, SLC25A43, SLC25A5, SLC2A1, SLC35B1, SLC35B2, SLC35B3, SLC36A2, SLC38A10, SLC3A2, SLC41A3, SLC43A1, SLC46A3, SLC49A3, SLC4A1AP, SLC4A8, SLC7A1, SLC7A2, SLC7A5, SLC7A7, SLC7A8, SLC9B2, SLC9C2, SLFN12L, SLK, SLTM, SLU7, SLX9, SMAP1, SMARCA4, SMARCC1, SMARCD3, SMC1B, SMC2, SMC3, SMC4, SMCHD1, SMCO4, SMDT1, SMIM10, SMIM24, SMIM3, SMKR1, SMPD4, SMS, SNAI3, SNAPC1, SNAPC3, SNRNP48, SNRPD3, SNRPF, SNTB1, SNW1, SNX12, SNX2, SNX27, SNX29, SORBS3, SORD, SORL1, SOX4, SOX5, SOX7, SP100, SPACDR, SPAG4, SPATC1, SPCS1, SPDEF, SPDYE5, SPEG, SPHK1, SPIN2B, SPIRE1, SPIRE2, SPN, SPRED2, SPTB, SQOR, SQSTM1, SREK1, SRM, SRP14, SRP54, SRP68, SRPRB, SRRM1, SRSF1, SRSF2, SRSF9, SSB, SSH3, ST6GALNAC4, ST8SIA5, ST8SIA6, STAP2, STBD1, STING1, STK33, STK38, STKLD1, STOX1, STRBP, STXBP2, SUCLA2, SUDS3, SUGCT, SUGP2, SUGT1, SUMO2, SUN1, SUN2, SUPT20H, SURF6, SUSD3, SV2A, SYMPK, SYNE1, SYNE3, SYNJ2BP, SYNPO2, SYPL1, SYT3, SYTL1, SYTL3, SYVN1, TAF10, TAF13, TAF1D, TAF4B, TAGLN2, TALDO1, TASL, TBC1D14, TBC1D8, TBC1D9B, TBCD, TBX19, TBXA2R, TCEA1, TCF23, TCFL5, TCP1, TDRD12, TDRD7, TEAD3, TENM2, TENT5B, TENT5C, TERF2, TERF2IP, TERT, TFB1M, TFB2M, TFCP2L1, TFDP1, TFDP2, TFRC, THAP11, THBS1, THOC1, THOC2, THOP1, THRAP3, THTPA, THYN1, TIAM1, TIAM2, TICRR, TIGAR, TIMM13, TIMM23, TIRAP, TK1, TLR2, TLR9, TM9SF4, TMA16, TMCO4, TMCO6, TMED10, TMEM106A, TMEM126B, TMEM143, TMEM185A, TMEM191C, TMEM221, TMEM258, TMEM267, TMEM33, TMEM45A, TMEM45B, TMEM53, TMEM64, TMEM71, TMEM92, TMPRSS4, TMT1A, TMUB2, TMX2, TNC, TNFRSF19, TNFRSF21, TNFSF13, TNNI2, TNPO2, TNPO3, TOGARAM1, TOM1L2, TOP1, TOP2A, TOR1AIP1, TOR3A, TOR4A, TOX4, TP53I3, TP53INP2, TPH1, TPI1, TPSAB1, TPSB2, TPX2, TRAIP, TRAPPC1, TRAPPC10, TRAPPC2B, TREM2, TRERF1, TREX2, TRHDE, TRIM21, TRIM24, TRIM25, TRIM28, TRIM32, TRIM38, TRIM44, TRIM54, TRIM65, TRIM72, TRIT1, TRMT11, TRMT13, TRPM4, TRPM6, TRPV1, TRUB1, TSGA10, TSKU, TSN, TSPAN10, TSR1, TTBK2, TTC14, TTC3, TTC9C, TTLL12, TTLL3, TUBA4A, TUBB, TUBB6, TUBE1, TUBGCP4, TUFT1, TULP2, TUSC1, TUT4, TXNDC9, TXNRD1, TYMP, TYROBP, TYW5, U2SURP, UACA, UBA2, UBA5, UBA52, UBE2G2, UBE2L6, UBE2O, UBE2Q2, UBE3A, UBL7, UBN1, UBN2, UBQLN2, UBXN4, UBXN7, UCHL3, UCN, UCP3, UFSP1, UFSP2, UGGT1, UGP2, UHRF1, UNC119, UNC119B, UNC13D, UNC45A, UPF1, UPF2, UPF3A, UPF3B, UQCRB, UQCRHL, USF3, USO1, USP1, USP15, USP16, USP18, USP21, USP35, USP36, USP49, USP50, USP7, USP8, USP9X, UTP11, UTP18, UTP20, UTP3, UTRN, UXT, VAMP7, VANGL1, VAPB, VAT1L, VDAC2, VEZF1, VIM, VPS51, VSIR, VSNL1, VWCE, WARS1, WASF2, WASHC3, WASHC4, WBP4, WDHD1, WDR26, WDR43, WDR55, WDR75, WDR77, WDR82, WDR83, WDR89, WEE1, WNT2B, WNT7B, WRN, WTIP, XPA, XPNPEP1, XPNPEP3, XPO4, XRRA1, XYLT1, YAF2, YBX1, YBX2, YBX3, YES1, YIPF6, YLPM1, YY1, ZBED6, ZBTB16, ZBTB20, ZBTB4, ZBTB44, ZBTB45, ZBTB49, ZBTB5, ZC3H15, ZC3H6, ZCCHC14, ZCCHC2, ZCCHC8, ZCRB1, ZCWPW1, ZDHHC8, ZFP36, ZFPL1, ZIC2, ZMAT1, ZMIZ1, ZMIZ2, ZNF117, ZNF121, ZNF134, ZNF175, ZNF2, ZNF205, ZNF207, ZNF213, ZNF217, ZNF22, ZNF222, ZNF225, ZNF23, ZNF254, ZNF274, ZNF285, ZNF286A, ZNF304, ZNF319, ZNF346, ZNF383, ZNF385D, ZNF391, ZNF397, ZNF428, ZNF460, ZNF468, ZNF485, ZNF497, ZNF512, ZNF512B, ZNF530, ZNF534, ZNF536, ZNF550, ZNF566, ZNF572, ZNF574, ZNF581, ZNF585A, ZNF593, ZNF600, ZNF609, ZNF611, ZNF621, ZNF623, ZNF638, ZNF69, ZNF706, ZNF746, ZNF768, ZNF77, ZNF775, ZNF792, ZNF823, ZNF845, ZNF852, ZNF875, ZNF91, ZNFX1, ZWINT, ZYG11B, ZYX, ZZEF1

Column: 41375_2021_1393_MOESM2_ESM.xlsx-data_integration-YBX1_iCLIP-targets
Caption: Supplementary data
Genes (718): AATF, ABCA7, ABCB10, ABHD2, ABL2, ACAT2, ACO2, ACTN4, ACTR1A, ADAM9, ADCY3, AFDN, AGK, AGRN, AHCY, AHNAK, AHNAK2, AIG1, AKAP9, AKR1B1, ALDH18A1, ALDH9A1, ALDOA, ALG3, ANGPTL4, ANKRD17, ANXA1, ANXA5, ANXA6, AP2A1, APPL2, ARHGAP1, ARHGAP22, ARHGDIA, ARID4B, ARL4C, ARMC6, ARPC1A, ARPC5, ASPH, ATP1B3, ATP6V0C, ATP6V0E1, ATRX, ATXN10, ATXN2L, BANF1, BAZ1A, BAZ1B, BAZ2A, BBLN, BCAP31, BCAR1, BCAT1, BMS1, BOD1L1, BRI3, BSG, BTN2A1, BZW2, C19orf53, CAB39, CACUL1, CAGE1, CALU, CANT1, CAPN15, CAPN2, CAPRIN1, CAPZB, CARM1, CAST, CBX2, CBX4, CCDC25, CCDC34, CCDC85B, CCDC91, CCHCR1, CCT2, CCT5, CD2AP, CD40, CD59, CD74, CD81, CDC37, CDC42EP4, CDCA7L, CDK11B, CDK6, CDYL, CELF1, CENPF, CEP164, CFDP1, CFL1, CHD4, CHMP3, CHST14, CLIC1, CLIP1, CLPTM1, CLSPN, CLTA, CLUH, CNDP2, CNOT12, COL5A1, COLGALT1, COPS6, COPZ1, CORO1C, COX7A2L, COX8A, CRK, CS, CSDE1, CSE1L, CSNK2A1, CST3, CTCF, CTDSP2, CTDSPL2, CTNNA1, CTSA, CTSH, CTSZ, CYB5R3, CYBC1, CYBRD1, CYP1B1, DAG1, DAP3, DBN1, DCAF7, DCBLD2, DDA1, DDX18, DDX21, DDX27, DDX41, DDX54, DEK, DHCR7, DHX29, DHX37, DHX9, DKC1, DLG2, DNMBP, DNMT1, DNTTIP2, DPP3, DPYSL2, DST, DUSP7, DVL2, DYNC1H1, DYNLRB1, DYSF, E2F4, ECHS1, ECM1, EEA1, EEF1A2, EEF1B2, EEF2, EEF2K, EFHD2, EIF2S1, EIF3C, EIF3D, EIF3L, EIF4A1, EIF4B, EIF4G1, EIF4H, EIF5B, EIF6, ELF4, ELOVL1, ELOVL5, EMD, ENO1, ENO2, EPAS1, EPRS1, EPS8L2, ERLIN1, ERP29, ESPL1, ESYT1, ETV4, EVI5L, EXT2, F11R, FADS2, FAM20B, FAM20C, FAM53C, FASN, FBL, FIBP, FKBP9, FKRP, FLNA, FLNB, FLNC, FLYWCH1, FMNL2, FOXO3, FSTL3, FTH1, FTL, FTSJ3, FZD1, G6PD, GADD45A, GALC, GANAB, GAPDH, GAREM1, GAS2L1, GATAD2A, GATAD2B, GDI2, GLB1, GLO1, GNA15, GNB1, GNL2, GOLGA4, GOLPH3, GOT1, GPATCH4, GRB2, GRN, GSDME, GSS, GSTP1, GTF2F1, GTPBP2, GTPBP4, GXYLT1, H1-10, H1-2, HCFC1, HECTD4, HEXB, HIPK2, HK1, HLA-A, HLA-B, HM13, HMBS, HMGA1, HMGXB4, HNRNPA0, HNRNPA1, HNRNPUL1, HSBP1, HSP90AA1, HSP90B1, HSPA1A, HSPA4, HSPA5, HSPD1, HSPG2, HSPH1, HTT, HUWE1, IARS1, IDH3B, IDS, IER5, IFRD2, IKBIP, ILDR2, IMPDH2, INF2, INSR, INTS3, IPO4, IPO5, IPO7, IQGAP1, IRX3, ITGB1, ITPR3, ITSN2, JMJD1C, KIF22, KIF5B, KLC1, KLF6, KLHL18, KLHL21, KNL1, KPNA2, KTN1, LAMTOR1, LARP1, LDHA, LDLRAD3, LEMD2, LGALS1, LIF, LMF2, LMNA, LMNB2, LONP1, LRBA, LRCH4, LRFN3, LRRC59, LUC7L3, M6PR, MACF1, MAD1L1, MAML1, MAP2K1, MAPKAPK3, MATR3, MBOAT7, MCM3, MCM5, MCMBP, MDH2, MDN1, MEAK7, MECR, METTL16, METTL9, MGAT2, MGAT4B, MICAL2, MICAL3, MID1IP1, MMAB, MORF4L1, MPI, MPZL1, MRPL34, MRPS5, MRRF, MSANTD3, MSRB3, MTHFD1L, MYC, MYCBP2, MYDGF, MYH9, MYL6, MYL9, MYO10, MYO18A, MYO1C, MYO9B, NAGS, NAP1L1, NAP1L4, NAPA, NBEAL1, NBPF10, NBPF11, NCAPD2, NCAPH2, NCLN, NCOR1, NCS1, NDUFA8, NDUFB7, NES, NET1, NFIX, NHERF1, NIBAN1, NIPAL3, NME1, NMT1, NOB1, NONO, NOXRED1, NPM1, NR1H2, NSRP1, NT5DC2, NUDC, NUP153, NUP155, NUP50, NUP93, ODC1, OTUD4, OXSR1, P4HB, PA2G4, PABPC4, PACSIN3, PAK4, PARP1, PDCD6IP, PDIA4, PDIA6, PDLIM5, PDS5A, PEBP1, PEPD, PEX19, PFDN1, PFDN5, PFN1, PGAM1, PGK1, PGLS, PHB1, PHB2, PHF14, PHF20L1, PHF23, PHF3, PI4KA, PIGO, PIN1, PITPNB, PJVK, PKM, PLEC, PLIN3, PLP2, PLXND1, PMP22, PNPLA6, POGLUT3, POLD2, POLDIP3, POLE3, POLR1A, POLR1E, POLR2A, POP1, POR, PPDPF, PPIB, PPME1, PPP1R12A, PPP1R9B, PPP2R2D, PPP4R2, PPP5C, PPP6R3, PRDX3, PREB, PRKAR1A, PRKCSH, PRMT2, PRMT2IP, PRMT5, PRRC2A, PSAP, PSD3, PSMA7, PSMC3, PSMD11, PSMD3, PSMF1, PTDSS1, PTPN1, PTPN11, PTPN14, PTPN23, PTPRF, PUF60, PUS1, PVR, PYCR1, PYCR2, QSOX1, RAB11FIP2, RAB13, RAB5C, RABL6, RAC2, RAD23B, RAD54L2, RAI1, RALA, RALBP1, RANBP1, RAPH1, RAVER1, RB1CC1, RBFOX2, RBM25, RBM39, RCE1, RCN2, RDX, REEP5, RELT, REPIN1, RER1, REXO2, RHOC, RHOG, RIC8A, RIMS2, RIN3, RNF216, RNF26, RNF4, RNF40, RNH1, ROCK1, RPL10, RPL12, RPL13, RPL15, RPL18, RPL18A, RPL19, RPL27, RPL27A, RPL28, RPL29, RPL3, RPL30, RPL31, RPL32, RPL35, RPL36, RPL37A, RPL39, RPL4, RPL41, RPL6, RPL7A, RPL8, RPLP0, RPLP1, RPLP2, RPS11, RPS13, RPS14, RPS15, RPS16, RPS19, RPS2, RPS21, RPS23, RPS25, RPS3, RPS5, RPS6, RRP1B, RRP7A, RSF1, RSL1D1, RTL8C, RUNX1, S100A4, S100A6, SACK1G, SAP130, SART1, SASH1, SCRIB, SDHA, SEC16A, SEC31A, SEC62, SELENOF, SENP3, SENP6, SEPHS1, SEPTIN9, SERPINH1, SETD7, SF3A3, SH3BGRL3, SHC1, SHKBP1, SHOC2, SHPK, SLC1A5, SLC25A1, SLC25A43, SLC25A5, SLC2A1, SLC35B1, SLC35B2, SLC38A10, SLC3A2, SLC49A3, SLC4A1AP, SLC7A1, SLC7A2, SLC7A5, SLK, SLTM, SLU7, SMAP1, SMARCA4, SMARCC1, SMC4, SMDT1, SMPD4, SORBS3, SPDEF, SQSTM1, SREK1, SRM, SRRM1, SRSF2, SRSF9, STK38, SUGP2, SUGT1, SUN1, SUN2, SURF6, SYMPK, SYNE3, TAGLN2, TALDO1, TBC1D9B, TBCD, TCEA1, TCFL5, TCP1, TEAD3, TENT5C, TFDP1, TFRC, THAP11, THBS1, THOP1, THRAP3, TK1, TM9SF4, TMED10, TMEM185A, TMUB2, TMX2, TNFRSF21, TNPO2, TNPO3, TOP1, TOP2A, TOR3A, TOR4A, TOX4, TPI1, TPX2, TRAPPC10, TRIM25, TRIM28, TRIM44, TRIM65, TSN, TTLL12, TUBB, TUBB6, TUT4, TXNRD1, UACA, UBA52, UBE2G2, UBE2O, UBE3A, UBN1, UBN2, UBXN4, UCHL3, UGGT1, UHRF1, UNC13D, UPF1, UPF2, UPF3A, UQCRB, USP1, USP36, USP7, USP9X, UTP20, UTRN, VANGL1, VAPB, VAT1L, VIM, VPS51, VSIR, WARS1, WASF2, WDR43, WDR82, WDR83, WNT7B, XPNPEP1, XPO4, YBX1, YBX3, YLPM1, ZBTB4, ZBTB44, ZCRB1, ZMIZ1, ZMIZ2, ZNF428, ZNF512B, ZNF574, ZNF792, ZNFX1, ZWINT, ZYX, ZZEF1
